Gene lists read by software from the paper's tables and supplementary files (Rummagene). Names were converted to human gene symbols, whatever the organism studied; row order is not kept.

Genes (47): PPIP5K1, ORC6, MCM5, SPPL2B, MCM7, CDK1, SMC2, CD248, GTF2B, CDC16, TTK, MED18, CKS1B, APC2, CDH1, SMC3, CDC7, SMC1A, CHEK2, CDC20, ORC4, SKP1, ORC5, CEACAM7, RBX1, ANAPC10, MCM3, CDC27, HIRA, CUL1, NCAPG, RAD1, PEF1, ANAPC5, MED17, MCM2, TWIST1, POP1, PRMT5, TBCB, CDK9, ORC2, REM1, CCNC, ORC3, ORC1, SMC4
Column: 41598_2017_11866_MOESM15_ESM.xls-summary-gene_1
Caption: Table S2.8.1

Genes (16): MCM7, SMC3, MCM4, SMC1A, CKS1B, SMC2, MCM5, PRMT5, CDC20, SKP1, MCM2, MCM3, MCM6, SMC4, ANAPC10, CDC23
Column: 41598_2017_11866_MOESM15_ESM.xls-KEGGupdte-Unnamed_2
Caption: Table S2.8.1

Genes (27): CDC27, NCAPG, CUL1, PRMT5, RAD1, SMC3, MCM2, MCM3, ORC4, CDC7, MCM7, CD248, ORC1, ORC2, APC2, MCM5, SMC4, ANAPC5, SKP1, CDH1, CDC20, HIRA, SMC2, RBX1, CHEK2, SMC1A, TTK
Column: 41598_2017_11866_MOESM15_ESM.xls-KEGGupdte-Unnamed_5
Caption: Table S2.8.1

Paper: PMC5601477
